Source: Rummagene, which extracts columns of genes from supplementary tables. Genes are given as human symbols even where the study used another organism, and not in the table's order.

Genes (5): GAPDH, IBSP, KDM6B, SMAD4, SPP1
Column: srep42840.nxml--Genes
Caption: PCR Master Mix (Applied Biosystems, Foster, CA, USA) and 300 nM gene specific primers (**Table 2**)  Primers used for qPCRRunx2OPNBSPOsterixSMAD4JMJD3GAPDH

Paper: PMC5311870
